Paper: PMC3712200 (part 1 of 2)
Source: Rummagene, which extracts columns of genes from supplementary tables. Genes are given as human symbols even where the study used another organism, and not in the table's order.

Column: ECAM2013-584604.pdf-27-Unnamed_0; ECAM2013-584604.nxml--Down-pattern
Caption: the relationship between these prognostic genes and UP- or Down-pattern genes. As shown in **Table 3**  Clinical association of Down- or Up-pattern genes regulated by the EEDS with survival from lung cancerSymbolYPEL5MNTGGA3MGC29506CHD7ERCC6SSBP2NUFIP1CLK3PPP1R13LTNFSF9DDX52FAM108B1ZMYM5PTPRHBTG2ARHGEF15SPATA2LPRKRIP1KIFC1RUNX1GOLGA8AABL1CRABP2DDIT3IP6K2LOC729806ELLTRAF4SEMA7APRNPGADD45AGLIPR1PAPOLGZNF484RAP2CMED1HERPUD1DDR2PLK4CDC42SE1AOC2RUNX2SFRS12IP1INPP1MCAMLTBZCCHC10SP2PTHLH
Genes (45): DHRS1, ALDH3B1, VASH1, RRBP1, ZNF839, CCR7, TPD52L1, RDX, LCMT1, HERC6, DYRK4, RNF144A, APBA2, MRPL46, MKS1, HMBS, TGIF1, WASHC3, NIPSNAP1, HSPA12A, RUNX3, CHST12, AUTS2, EIF2B3, ATIC, BCS1L, PITPNC1, AP1G2, VPS33B, RBKS, PFKFB1, AAAS, REEP4, CD79A, SKIC8, GMPPA, IFT46, PAAF1, LARGE1, IMP3, LRRC20, DDX28, CDC123, PYGL, TOP6BL

Column: ECAM2013-584604.pdf-27-Unnamed_2; ECAM2013-584604.nxml--Unnamed_4
Genes (48): GLIPR1, GOLGA8A, SSBP2, CDC42SE1, BTG2, SREK1IP1, TRAF4, KIFC1, CHD7, PRNP, PTPRH, SPATA2L, YPEL5, INPP1, SP2, DDR2, DDIT3, PRKRIP1, GGA3, MED1, ZNF484, ZCCHC10, AOC2, TNFSF9, PLK4, ELL, MNT, ABHD17B, IP6K2, ABL1, NUFIP1, MCAM, RUNX2, CRABP2, LTB, ARHGEF15, DDX52, PPP1R13L, ERCC6, HERPUD1, CLK3, PTHLH, RAP2C, ZMYM5, SEMA7A, GADD45A, RUNX1, PAPOLG

Column: 584604.f1.pdf-1-Unnamed_3
Caption: The integrities of RNA samples used for gene expression analyses were determined by performing electropherogram (Figure S1 and Table S1). The positions of significant genes in each enriched pathways were depicted in Figure S2. The activities of pathways were clustered based on similarity of pathways in Figure S3. Full lists of genes were summarized in Table S2 with expression ratios. Expression of representative genes was confirmed by semiquantitative PCR. The reaction conditions and primer sequences were summarized in Table S3. The enriched GO terms were listed in Table S4  Click here for additional data file
Genes (62): GLRA1, MROH2A, TPPP3, AGTR1, ITIH4, C4orf51, SLC2A13, STK38L, LCT, SYT5, TMF1, STAC3, KNG1, GOLIM4, MYRF, SLC25A35, TMEM190, TRIM5, GCNA, SERPINA12, FGFBP1, GLS, LEFTY1, PAK5, RNASE3, RAB17, RORC, NOSTRIN, PHYHIPL, SORCS1, FAM167B, CIMIP6, RIPPLY1, IL11RA, ITGA10, DUSP7, OAF, PEG10, CAPS2, BEX4, ST8SIA2, IFITM1, ACHE, TVP23A, CYP3A5, CTSG, SYT6, SMR3B, CYP4F3, RESP18, TPPP2, RRM2, CLDND2, WFDC11, TRIM42, OR1N2, CSMD1, DEFB127, FRMD4B, HRCT1, SLITRK1, SPRR4

Column: 584604.f1.pdf-2-LOC100129081
Genes (64): MCTS1, EDEM3, JMJD7-PLA2G4B, CYP3A7, AADAC, CPEB4, ARHGAP42, WDR72, GABRE, PCYT1B, GPC6, GSDMB, CCDC88A, ASPM, TTC32, KCNJ11, RUBCNL, DSCAML1, CYP27C1, NTS, CCL26, SEMA3A, LARP7, OR5I1, CCDC146, TCIM, PAQR6, SPAM1, COL5A2, TNFSF15, ANKRD13C, EPM2AIP1, FCGR2C, SLCO4A1, CEP152, FOXC1, MAP9, CEP290, RBM44, ENTPD1, DYNLT3, ZNF783, VEGFD, ARHGAP20, KRTCAP3, CMTM2, BLTP1, CR1, FAM174A, PPP1R1B, PTGS2, ANKRA2, BRICD5, MGAT4A, SEC31B, HEMGN, LEPR, SLC4A7, FYB1, LGI4, HS3ST6, CPAP, FBLN2, SMC6

Column: 584604.f1.pdf-3-LIX1
Genes (61): FUT1, ABCG1, SULT1C3, RAET1E, ADGRG4, JPH1, GPT2, CRADD, PRSS53, ITGA3, APOL6, INSC, KRTAP20-3, CCPG1, GRAMD4, ARSI, PPIL6, IL15, SLC37A1, CEP112, FLNB, ETFRF1, OR2G3, ETAA1, CCDC68, DCAF4L1, FOXL1, PKD1L2, CD1C, MUSTN1, GLYATL3, OGA, PRG2, ZFYVE28, SLC1A4, PSAT1, TBX18, KIRREL3, DMRTA1, SLC1A5, SLC26A2, MEIOB, CDHR1, PTP4A3, CILP, IFT74, CCDC18, DRAM2, USP51, LRRC32, SAPCD1, HOXB9, EGFL8, SLC35A1, TMEM91, CHAC1, MYH3, MAPK15, FOXQ1, SERPINE2, OR52E2

Column: 584604.f1.pdf-4-hCG_2045830
Genes (72): COL13A1, ABCC3, ANXA3, ASNS, MID1IP1, CATSPERQ, MYO15A, CYYR1, IL18BP, ASB15, AP1AR, TPBG, BPIFA2, ATP2A3, HKDC1, KCNJ2, ABCA6, KRTAP23-1, KLHL10, MT2A, CDS1, TRIB3, KCNG1, BMPER, PYCR1, SPX, ENPP2, SFT2D1, WNT16, OR52N2, BCAT1, CALB2, ZMAT3, KRTAP1-5, ENC1, PCK2, ANAPC13, SCAND3, PIGL, SLC43A1, XYLT1, CD52, GALC, TYR, LRP11, TEKTIP1, COXFA4L2, TMEM267, CLN8, ARL6IP6, GRK3, MMP10, EXPH5, STC2, MAF, BLTP3A, HYI, GIPC2, EIF4EBP1, ITGA2, TAFA1, ABHD10, SLC2A7, CEBPG, NEDD4, LPO, TOR4A, FBXO17, GPA33, TLR4, PTH, FAM219B

Column: 584604.f1.pdf-5-AARS
Genes (74): LYG1, CFAP69, GOLGA8A, MIS18BP1, AKNA, TRIB1, CSPP1, SCLT1, ZC3H12A, PPDPFL, SNAPC1, HAT1, RFK, ATAD2, TTC23L, ARGLU1, PRF1, SCML1, GLRA3, ERLIN1, CAPZA3, OR7G3, TRPM7, CXCL5, APOL3, CLIP1, KIF14, SMC4, CCDC186, CEP97, SLC6A9, MOXD1, INTS2, DIRAS3, DNTTIP2, CTAG1A, VAMP4, MYOZ1, ESCO1, PSG5, CENPF, CDKL3, STXBP3, SBNO1, NPFF, FBXW10, ANGPTL4, CCL2, ZNF615, PER2, NFKBIA, C1orf210, TBX3, TCP11L2, ZBTB41, NOTUM, LRRC69, SLC45A3, FAM209B, TRIP11, CD70, ACYP1, DRD4, ODR4, C5orf22, AGER, HMGA2, NME5, CBS, MYBL1, UCN, CEP70, ALDH1L2, PHGDH

Column: 584604.f1.pdf-6-MBNL2
Genes (71): RANGRF, SLC36A4, TRAPPC13, NAALAD2, TM2D1, PYROXD1, C1GALT1C1, PLAU, EDEM1, H2AC25, CDH19, PDIK1L, CDSN, C20orf144, MTHFD2, ULBP1, ZNF506, TMEM216, C9orf40, ARL6, ULK1, POLI, NT5E, GREM2, IL17B, KCTD16, MTCL3, IKBIP, CMPK1, TNPO1, STX16, RHOF, INPP4A, BBIP1, NLRC3, VAV1, SCG5, RSL24D1, OXR1, CSAG3, TUBE1, PAQR5, AMN1, RESF1, KYAT1, STAMBPL1, MPP3, CHST7, BCAP29, RUMY4, DISP3, SNORC, ANAPC10, EPN2, CWC27, UBL3, FYRD1, HSPA13, C18orf32, HINT3, BCL2A1, RAP1GAP2, TWSG1, PODXL, PCMTD1, CD68, GKN2, OR7C1, OR8H3, BGLAP, WNT4

Column: 584604.f1.pdf-7-ANKRD20B
Genes (78): KIAA0408, TYW5, TXK, VLDLR, PNISR, CUZD1, ZGRF1, DLGAP2, ZC3H7A, NFE2L1, BNIP2, PACC1, ITGAV, SLAMF8, CASD1, SPANXB1, WNT7A, ZNF773, SLC38A1, TIMD4, SLC2A1, RHCG, CARS1, LSM5, AP1S2, SETDB1, CEACAM21, COL7A1, REC8, N4BP2L2, UQCC6, KLF9, CENPE, GOLGA4, PILRA, SPINK6, MZT1, PILRB, SMC2, ASIC3, CHKB, BOD1L1, DVL1, RB1CC1, BCL2L2, TESMIN, SNTB1, DPY19L1, SLC22A4, PRKCE, NRN1L, SAT1, COX17, ADAM19, RNF215, BICD1, TMEM158, GNRH1, LUC7L3, TBC1D3G, ORMDL1, ANKRD12, CD38, SPCS3, NUF2, PCDH1, ST3GAL5, HAPLN3, HOXA1, KTN1, USP53, RICTOR, BMF, NUPR1, CLCN4, RGMA, DLEC1, AHI1

Column: 584604.f1.pdf-8-CTSK
Genes (75): NKTR, TXNIP, IFI27, PANX3, ALG13, OGFRL1, SERAC1, TFAP2B, H1-6, ADRA1B, CCDC82, GRB10, OSGIN1, ARHGAP11A, C1orf162, TSC22D3, PEAR1, COXFA4L3, DDX6, RAB40C, FAM24B, ABCB10, CCDC126, KCNA10, ZBTB44, RYK, TFAP2C, CPT1B, CDAN1, CLIC4, ZNF655, OR2B6, UCN2, IL10RB, AP4S1, ST3GAL1, SLC39A1, GOLGA6L10, SLC7A1, ARHGAP5, BRWD1, CCDC112, DOCK4, ZDHHC11B, DDB2, ITPRIP, CMTM3, RASGRF2, IL20RB, ELMO3, TMEM126A, CWF19L2, ROCK1, SIAE, ZDHHC11, TFPI2, TTC17, CCDC116, CALML4, CITED4, TYW3, BOD1, AKAP9, TMEM87B, ESAM, NKX2-4, SKA2, TRIAP1, H1-10, LMO7, YARS1, MAN2A2, KSR2, AXL, CDCP1

Column: 584604.f1.pdf-9-GDI1
Genes (78): SEMA4C, ELOVL1, FAM90A7, CSNK1E, MED30, PLEK2, TRMT10A, CCR1, PLCXD2, DLC1, QSOX1, ALG14, DNAAF9, ELK3, EDA2R, TMEM167B, AKT3, CLEC18B, H1-0, MOB3B, SLC3A2, EPHB2, GDF15, H2AC6, MMP9, FOXD3, EIF2B5, SHISAL1, SERINC1, LAT2, VSIR, LY6K, CNNM3, TRIT1, ASB10, CDKN1A, HECA, CALML6, CSGALNACT2, SESN1, ANKRD18A, SAMD5, TMEM242, LYPD1, RAB11B, PVR, SLC22A1, SEC61A2, SLC22A5, ARHGEF18, C12orf60, INSYN2B, ODC1, ZNF14, NPC1, TLE3, GFM1, TERF2, FEZ2, CYP26A1, UTY, YPEL2, GRPEL2, HERPUD1, RSPH9, IRX4, ATG4D, CCBE1, SAMD4A, UPP1, VASN, ZNF609, ABTB2, LAMC2, IRX2, POLR1H, SLC25A32, CDKN1C

Column: 584604.f1.pdf-10-FRZB
Genes (82): MFSD12, UFM1, TNFRSF10D, RNF41, LTB, PRKAG2, TRIM15, ZNF805, ATAD1, TCAP, EIF5A2, CHST11, ING5, DGKH, NHS, GREM1, MAP2K1, RABL3, CSNK1A1L, TAF8, SMG5, GLIPR1, RAB3B, ABHD2, CLDN1, B4GALT3, KCNJ14, WIPF1, PDP1, SETD7, BAK1, SLC35A3, PRXL2C, CYCS, NIPAL1, NOG, KDM7A, PRNP, TVP23B, RNF152, TIMM44, SESN2, ROR1, SLC35F2, TMEM87A, FST, CXCL8, FAM241B, CTNNAL1, MIX23, GOLT1B, PFKP, MICA, DDR2, KIAA0513, GOLT1A, DPH3, SLC39A14, ZIC5, MOSPD1, FAM241A, PAIP2, SPTLC1, EREG, MYEOV, MYEF2, STK40, TM9SF3, COL4A1, BMI1, PRELID3A, RPL22L1, MCTP1, SERPINB8, CHTOP, MARCHF4, PLOD2, INAFM1, HACD2, TAP1, TMBIM1, PROSER2

Column: 584604.f1.pdf-11-MIS12
Genes (78): TRPV1, AIRIM, LIN28B, ZKSCAN8, BBC3, MTSS2, RNGTT, FKRP, DCUN1D1, PSEN1, BRF2, NCBP2, KATNIP, NECTIN4, ZNF292, PEDS1, THAP3, SAR1B, RCC1L, HSF2, SKIL, TBC1D22B, CYTH1, FGFR1OP2, DNAJC25, FNTA, CNNM4, ATG9A, SDC4, BRWD3, LARP1B, TOR1AIP1, B3GNT5, ZDBF2, NIPAL4, SUSD1, PFDN2, ZNF644, DNAJB2, BCL6B, SLC25A17, KRT10, ELFN2, DR1, KDM6B, TSPAN9, DNMBP, PIM1, UHMK1, PTP4A1, MTM1, KPNA5, ZBTB11, DDX3Y, ANKRD1, ZNF649, TNFRSF10A, NUDT4, IMPA1, ZC3H11A, SLC7A6OS, DEPDC1B, VGF, RPS19BP1, NIPBL, AOC3, TNFSF9, CAV3, GUCA1A, TMEM33, FAM234B, DAGLB, GALNT2, LRIG2, INTU, SERPINE1, ANLN, RASA2

Column: 584604.f1.pdf-12-ZNF721
Genes (84): RC3H2, ZBTB1, SGPP1, POU5F1, ZNF460, CNOT8, STK3, LSMEM1, ZBTB18, H2AC19, CD274, INPP1, TM4SF1, FBXO36, TNFRSF12A, ZNF34, IRAK2, TMEM184A, ARG2, VSTM2A, MINDY2, EZH1, KLB, MAPK8IP3, KCTD9, CCDC47, UPF3B, PHIP, HCN3, CLDND1, E2F5, MAG, DNAJC3, SCML2, CXADR, CENPQ, SELENOT, DOT1L, TAPT1, ZGLP1, LTN1, PIBF1, E2F4, DIAPH1, LAT, SREK1IP1, BAZ2B, PBDC1, SLC16A1, MAP3K15, CCDC28A, PLK3, JMJD1C, RC3H1, ZMYM2, TCERG1, BHLHE40, SNX16, KLHL24, MNT, SLTM, TNFRSF10B, DUSP5, DOHH, CREBRF, PDGFB, RASSF1, LSM1, GGNBP2, PLAUR, BIRC2, DDX10, KAT2B, RNF112, PUM2, SBDS, CPNE8, EXOC8, GPN3, OTUD3, SLC39A7, GAD1, TCF7L2, CPEB2

Column: 584604.f1.pdf-13-PHC2
Genes (85): C1D, EPHA2, PXDC1, HLA-DQB1, NEK7, KRR1, NCEH1, STRN3, ARHGAP19, GABARAPL1, PTX3, LRRFIP2, FIZ1, CAV1, GPATCH8, CCDC91, CRLF3, ARPP19, SLC19A2, LIFR, AJUBA, SERTAD4, FKBP14, FBXL3, CFLAR, KAT6A, PAPOLG, PSMC3IP, PTHLH, MITF, STX1A, NADK, CEP135, MORC3, IER3, BAZ2A, TNPO2, PRDM10, CCDC174, ARID4B, ASH1L, CHERP, SPAG1, UBIAD1, TMEM170A, FAM3C, RUSC2, ANKRD37, SH2D3A, TDG, RBFOX2, LCAT, SS18, ZC3H15, ELK4, SMAD3, DMPK, FAM161B, SMCR8, DOLPP1, ZNF335, GSE1, MKLN1, PPP4R2, NKIRAS1, NUDCD1, RHBDF1, RNF111, ARSJ, HDIP1, ZNF550, S100A14, AREG, BDNF, CWC22, LOC389831, PLEKHM2, IFNGR2, C1GALT1, DDX52, FEM1A, TAF9, WBP4, FSTL3, PRKAB2

Column: 584604.f1.pdf-14-LIF
Genes (83): FAM209A, MAGOH, SOCS3, TENT2, ZNF92, RNF19B, PAXBP1, KIF18A, HIPK3, AKAP8L, ADCY6, PDHX, PNPLA8, SMARCAD1, KIF21A, KIF20B, RBM24, DRAM1, THOC1, SUCLA2, TOP1, ZNF341, OTULIN, MAPK8, CEP295, TBC1D3B, NIPA1, YPEL5, PHF10, TBX19, E2F8, HMGB2, AOC2, GCC2, GLCCI1, EEA1, ATL2, WASHC4, RPF2, PJA2, UBR3, SGO2, FNBP4, RAB28, TAC3, ARFIP1, STIM2, THOC2, TAX1BP1, CAPRIN2, SUCO, NUP58, DCP2, ZBTB7A, CCP110, ATP1B1, CLK1, CEPT1, SLK, YAP1, NPR2, DNAJC12, ZNF224, ZMYND11, RUFY2, KATNBL1, PKN2, SLC71A1, MICU3, PRPF39, GPR75, APOE, OSBPL8, KLHL28, MBP, TNFAIP6, CEP85, PRKAR2A, PRP4K, ETNK1, CHMP2B, MEP1A, AMH

Column: 584604.f1.pdf-15-ZNF767
Genes (80): BZW1, C1QTNF12, ABAT, LAMC1, PMAIP1, PPL, PHF1, FOXN2, IQCB1, MIGA2, HOXA4, GKAP1, DIPK2A, IDS, PKD2L2, SLC38A2, TMED5, REM2, VEGFA, SLC35G2, BDP1, WDR83, STC1, PHF5A, TMED1, MOB1B, GBP3, NEFM, EMP1, GJC2, TMEM79, B3GLCT, PHLDA1, MAP3K2, P2RY11, ESF1, ARHGAP27, SBF2, MCL1, TCEAL9, PYGO1, CLK4, SATB2, TNFRSF9, OSBP2, ZFY, CHD1, ADAM8, YOD1, FAM177A1, CLHC1, TMEM156, SEMA3C, FAM135A, TNFAIP2, ATXN1, BIRC3, PDCD10, VDR, COMMD10, CCAR1, CMC2, CNOT6L, IL1RAP, PTAR1, MAFK, WHR1, NAA25, AMD1, ZNF146, RRM2B, THAP9, LONRF3, SLC35D1, ZFR, RUMY1, MOSPD2, RO60, ACER3, KLF12

Column: 584604.f1.pdf-16-LIX1L
Genes (78): MMP14, B3GNT2, CYSTM1, TMTC3, GINM1, PCGF2, LVRN, UPF1, SMG9, FAM171A1, CA2, TMEM161B, COL12A1, SCG2, TMEM38B, FAS, MFSD8, SUN2, SMOX, SLC8A3, CCDC50, PPP1R18, F2R, PGF, FOXF2, SLC36A1, TTC33, YIPF4, CAB39L, BCAR3, ATP1B4, DAAM1, RELA, MARVELD2, SLC25A37, LARS2, RMDN2, GUCA1B, UBE2E2, CDK5R1, BRPF3, GAN, ZNF202, LETM2, PRDM8, IFRD1, DUSP2, ZNF274, CAV2, CFAP251, COTL1, RPGR, FHL2, QSOX2, HSPBAP1, OCLN, METRNL, EXOC2, BTN2A2, TMEM268, ZHX2, PHLDB3, RAMAC, OSTM1, HRH1, PALM2AKAP2, PGBD3, PTS, EIF1B, TNRC6C, CREM, POLR2K, ATF1, CD55, RND3, PKP2, TRIM23, RGCC

Column: 584604.f1.pdf-17-ARHGAP10
Genes (70): INA, KIFC1, SAP18, EHD4, ZUP1, CRY2, TRAM2, SRSF11, KRT80, PGM5, OR2D3, TP53INP2, KRT25, PINX1, TLE4, PDE10A, NABP1, HIVEP2, KRTAP21-1, CCK, SPRY2, ZNF251, ABHD17B, PEA15, NFYB, VPS37C, GFRA1, FOS, DNAJC27, FJX1, FOXJ2, ALDH1A3, PTPRH, SYCE1, HOXB3, CAVIN4, PIP5K1A, ATE1, SGK1, CRYZL1, PRPF38B, SLC8A2, ZNF367, RIMS4, PLD6, MPZL3, SERTAD2, RLIM, ABHD18, SLC5A12, CFP, RIMKLB, RNMT, MYSM1, RPS6KA6, RBBP5, TNK1, ARID3C, GORASP1, FUBP3, ZNF474, IL12A, BRIX1, ADM5, CNOT4, MTF2, RRP12, ACTA1, TAB2, SMAP2

Column: 584604.f1.pdf-18-C21orf89
Genes (79): ZBTB48, PER1, LIN7B, UBR5, CLEC2A, JMY, BAZ1A, TBC1D23, STAT3, TEF, CCNT1, ASMT, SMNDC1, SREK1, VXN, CLEC3B, TSHZ2, DCAF15, AGO4, RNF103, FBXO11, SELENOV, CRABP2, NAA16, MCAM, SGMS2, SRGAP1, FRYL, ABL1, NFKBID, PITPNB, USPL1, NRL, OVGP1, HYCC1, RBMS3, AHRR, CEP95, SPEM2, RPRD1B, C16orf46, RRAD, ERCC6, MAGEA12, TAF7, ARHGAP23, DUSP14, SEC24A, KMT2A, HCFC2, USP19, STAM, CNPPD1, LEMD1, CLDN15, FAM90A1, CASP3, EPB41L2, UTP11, SNX31, HELQ, SASS6, KIF2C, DNAJC2, OAZ3, FRK, FMR1, TLK1, TET2, PPP2CA, WEE1, INTS6, GAS2L3, SON, DCUN1D2, CCNL2, RSRC2, WWTR1, GORAB

Column: 584604.f1.pdf-19-LOC100134372
Genes (79): ARID4A, TBK1, PANK4, GGA3, DDX21, FAM91A1, SMARCA4, NOAZFP, TMEFF1, TRAF2, ZNF484, PLEKHA7, ZBTB2, ADAM17, KLHL11, TBC1D15, UBD, WDR20, ADGRG2, STRIP1, SETD2, PPTC7, ID4, CIRSR, NR4A3, SENP7, BAG4, CXCL3, NFAT5, REV3L, ATP2A1, TMC7, PPP3R1, FHIP2A, NPHP3, AVPI1, ADPGK, CAB39, TGFB2, ZNF451, PPP1R12A, REST, EFNA1, AAGAB, ZNF639, CDC37L1, KDM3A, LMAN1, KHDC4, CBFA2T2, CXCL1, NR4A2, CRY1, RBM5, SECISBP2L, CSNK1A1, CBFB, H2BW1, STK17B, REV1, SCAPER, VCPKMT, TMEM81, FAM193B, THUMPD2, SRFBP1, EDN2, PRKAR1A, CCDC13, LIN52, ATAD2B, ING1, GOLGA8F, CDKN2D, NDC80, ZCCHC10, PLK4, KMT5A, ZEB1

Column: 584604.f1.pdf-20-COL4A3BP
Genes (81): ZBTB17, TLR6, FUT3, ZNF800, ARRDC2, NUP50, TMEM18, TSC1, SMC5, RYBP, SMURF1, KLK13, PHLDA2, KDM5C, MARCHF7, MYLIP, RAB2B, RBM33, NR1D1, FIGN, SCYL2, MED28, TRIML2, MSX1, WDR45B, JUND, FNIP1, FBXO33, SYDE2, UBE2H, SLU7, ADH7, MYNN, ZNF654, ITSN2, TMEM41B, SIRT1, CCNC, FERMT2, RGPD5, ARL13B, PPP3CC, ERCC6L2, AMMECR1L, ID2, LAMTOR3, CEP85L, KBTBD2, GATA6, DGKE, C2orf69, CSF2, EMSY, PPM1A, CYP27B1, GAPVD1, MCC, FBXO3, CXCL2, MAP2K3, TERF2IP, MBNL3, CARD9, IER2, ERO1B, RABGAP1, USP12, G2E3, TM2D3, TTLL3, TAF2, HTR1D, DCP1A, RSF1, RGS2, PHTF2, PPP1R15B, ZBTB34, RIT1, SPRTN, ZNF653

Column: 584604.f1.pdf-21-PPIL4
Genes (79): SPAG9, CHIC2, SHOC2, CDKN2AIP, TMEM88, M6PR, GMEB1, SLC16A7, RFX1, HRK, MAP1LC3A, TNFRSF10C, FAM168B, OLFM2, SYS1, HCCS, ZNF697, CAPN6, NGFR, SRF, LIG4, FUNDC2, TOLLIP, PPP2CB, KCTD5, IL32, CYTH3, NKX3-1, PPP1R13L, ARHGEF15, VWCE, ST7L, ADRB1, MYO5B, ZNF776, ZNF276, PRH2, TNS1, ARL8B, PFKFB4, ZNF136, RFX6, STAM2, ODF2, FRS2, GOT1, MAP4K3, SLC30A7, IL6ST, UPF2, TRIM38, FOSL1, NBR1, ZNF75A, TSPAN5, ADRB2, BTBD10, PLA2G4C, CBL, STX3, WAC, SEMA7A, IBA57, SLC31A2, PLPP3, MAP1LC3B, QKI, ADAMTS16, RARA, RAPGEF6, TCF12, GCH1, SCN3B, SMPD1, NEMP2, ZNF407, FBXW7, PPP1R1C, GOLGA2

Column: 584604.f1.pdf-22-ZIC2
Genes (81): NUDCD3, DNAJB9, NECAP1, TGM2, SBNO2, SNX9, CLTRN, SPRY4, NFKBIB, ARID3A, PARD6B, RRAS2, JAZF1, COQ10B, BTN2A1, LATS2, UGCG, ZNF529, BACH1, ZNF143, TICAM1, CHD7, ATG12, RAB32, TAF13, PHLDA3, PDPK1, HOXC13, CLCF1, ACSL4, AIFM2, KLF7, C11orf68, CCNJ, ZNF267, RBM18, SMN1, TXNL4B, PRDM1, TFAM, DUSP6, SFXN1, MEX3C, CDK6, JUNB, BNC1, RIOK3, VKORC1L1, NR1D2, KCNF1, TBX2, MAFF, CDK17, GEM, SACK1G, ZNF383, FAF2, EHD1, CEP43, PTRH2, PI4K2A, DUSP1, CDC42EP1, TUBA4A, MXD1, LDLRAD3, ZCCHC8, ITGA5, NOC3L, ZFP36L1, MTX3, TAF1A, PRR4, UBTD1, POLH, THAP1, CTDSPL2, SPEN, HAS2, SBSN, MED10

Column: 584604.f1.pdf-23-PAN3
Genes (80): GTPBP1, TOPORS, TUBA3C, RSBN1, IL27RA, VSTM1, CCN2, KLF4, MED15, CGAS, YES1, TRAF4, CDC42SE1, MAP3K14, AMOTL2, PPP1R15A, AEN, SSH1, NEU1, BNIP1, OXTR, VWC2L, LRRC8A, PAX5, AMHR2, TES, OMP, PEX13, SHB, ZNF212, TUT7, GJB3, DDX3X, MRPL49, TNRC6A, BTG3, CSRNP1, PRKAB1, ZNF674, UBE2W, PLIN3, CCNH, BRSK1, FRMD6, UBE2S, ZEB2, RNF182, PCF11, NFKB2, GAR1, IL11, SPRYD7, ARRDC4, RELB, JUN, SLC41A2, DHX35, TUBA8, POGZ, DDIT3, LYST, NEMP1, VPS26C, IGF2BP2, MIER1, RAP2C, PIM3, FGD4, ORAI1, OTUD7B, MFAP3, NAA15, NRAS, LRRC8C, ZRANB1, ARID1A, LTO1, LEMD2, SMAD7, AGO3

Column: 584604.f1.pdf-24-EGFR
Genes (83): LATS1, ICAM1, FXR2, ELOVL7, DUSP10, ZBTB10, EFNB2, ZSWIM4, TNNC2, SPTY2D1, PXN, KDM5D, CYLD, TSC22D2, PPM1D, IPPK, ZNF669, RBBP6, GRM4, RAB5A, CRAMP1, PICALM, MIER3, LIN54, DDIAS, SOCS2, WBP11, GNAQ, DDI2, MSL2, RIC1, ELF1, RNF24, EXOC3L2, HERC4, YRDC, GATA3, ITFG2, ZBTB6, HTR1A, H2AC8, ZFX, DDAH1, COG3, MTO1, PPP1R27, HBEGF, BCL10, C3orf52, ARC, NLGN3, RNF139, CLK3, KLHL18, BLZF1, HYCC2, PAK1IP1, TUFT1, RAB3GAP1, LRRC57, PITHD1, PHLPP2, NFKB1, SCRN1, CELF1, IP6K2, TAF5, NPC1L1, SLC25A25, TBC1D10A, CCNL1, IL1A, MATCAP2, AVL9, AGO2, DSC2, LCOR, PDE12, ABCE1, ZSCAN25, ARL8A, IL6R, FRG2

Column: 584604.f1.pdf-25-KIAA0415
Genes (83): POFUT2, DDX47, VNN2, CFAP20, SMURF2, HIVEP1, KIN, H2BC21, ATXN2, UBE2G1, EGR1, HBP1, ARF4, TJAP1, GLYAT, CXCR4, CRYBG2, ARK2N, SMN2, EIF3J, GABPB1, KLHL15, R3HCC1L, WDR47, SLC7A6, INIP, SWT1, TRIM11, SAMD8, TIMP3, AKAP12, GADD45G, EDC3, ZNF791, PWWP2A, NFKBIE, CDR2, EPC1, CKS2, ARL5C, PRR35, SPATA2L, GADD45B, NFYA, UHRF2, IER5, RANGAP1, ARID3B, FRRS1, KIRREL1, GADD45A, CRCP, CREB5, PDRG1, OBI1, CCL20, CPSF7, MUL1, MAFG, PHF8, ICOSLG, BEND7, LINS1, REL, TIPARP, ZNF699, MDM4, GLTP, DNAL1, STX6, SSBP2, VPS37B, LSM14A, MAMLD1, ARL5B, PCID2, HIC2, ZNF761, GET4, GTF2B, TRMT61A, ATF3, TNKS2

Column: 584604.f1.pdf-26-FBXL12
Genes (75): CORO1C, RAPGEF1, NUP35, RELT, LHFPL6, GDF6, CSNK1D, MAK, RBM22, KRTAP6-3, DDA1, HABP4, ZFAND3, ORC6, H2AC1, TIAL1, ANXA5, PRKRIP1, RCL1, TMEM39A, NFYC, DEFB112, CDCA4, ACVR2A, ATF7IP, EP300, FOSB, MED1, RAB21, EAF1, SMTN, RUNX2, HINFP, UAP1L1, LIMA1, MTHFR, LIPT1, DUSP21, TP53BP2, GMEB2, LY6G6F, GFRA2, BTG2, POLR2D, RUNX1, RAB30, PTPN14, CCN1, BTAF1, SIAH1, BTG1, ELL, PIK3CD, H1-2, FOXD1, ADM, KLF10, RNF121, SLC25A26, GOLGA7B, CHD2, IGHMBP2, NANP, SQSTM1, TXLNG, MBD5, KCTD11, LRRC8E, CHMP4C, HIF1AN, MERTK, RNF185, MAP3K1, SP2, STARD13

Column: 584604.f1.pdf-27-CHRNA10
Genes (74): E2F3, CDO1, CREBZF, CCNT2, GPATCH2L, AKIRIN1, CCDC32, TSC22D1, TNFAIP3, SHC2, EDN1, AAR2, TSPYL2, ATF7IP2, THOC6, ZNF26, APOA5, GDF9, SOCS7, FHL3, MAP3K9, CC2D2B, PELI1, IL40, PLGLB1, TRIM51, SLC12A4, ITGB1BP2, BCLAF1, GABRA6, NXF1, LDLR, PISD, AHSP, ZCCHC3, ZNF473, CRB1, C9orf50, FNDC9, SLITRK2, KLHL26, MAML2, HELB, NR4A1, LEMD3, MCTP2, ZFAND5, ASGR1, RMND5A, EIF2AK3, AFF2, LILRB3, RGS6, NUTM1, DNAJB4, ARRDC3, ETS1, SETD4, TAB3, ZNF462, PLEKHG1, CRK, DHRS2, SLC26A8, ADAM20, ZNF286A, ALKBH1, RBM39, ABL2, RORA, ZNF780A, ARVCF, SNRK, FOXA3

Column: 584604.f1.pdf-28-GRHL1
Genes (75): KCNJ9, RRAGC, IL6, ZNF16, PLCB4, ZC2HC1B, KRT27, C10orf62, DIDO1, IPMK, FOXR1, ZKSCAN5, ATP6V1D, CNKSR1, INO80, ALS2, ARAP2, C1orf52, SF3B4, FUBP1, SOCS1, ZNF317, USP43, PRB4, NPAT, WAPL, ZFYVE1, WDR97, LAG3, STXBP6, NWD1, RBM48, HUS1, GNLY, F3, H4C16, KLHDC10, KMT2E, CCKBR, PLCL2, TOR1AIP2, ZFP36, KLHL36, TNF, NUP153, CLEC4A, NMT2, EIF1AD, PASD1, GUCY2D, EGR4, FOSL2, ARIH1, IRF1, PPRC1, PNN, ZNF155, CDC25A, NUFIP1, DCTN5, BMP2K, XAB2, CWC25, H2BC26, NOCT, UBXN7, H4C11, RRN3, FLCN, ZNF8, TAS2R10, YY1AP1, BAGE4, ZNF764, TRAPPC14

Column: 584604.f1.pdf-29-LOC100130419
Genes (76): ID3, SPMIP8, YTHDF1, SP4, MMP25, TRAF1, ZNF175, GARIN1A, DUSP16, SNIP1, CYTH2, ZNF595, NEXN, NUAK2, CYSLTR1, USP42, NCBP3, NUDT17, GLYR1, CLTB, KISS1, THBS1, FBXO28, CRTAM, TCF20, KLF6, SERPINB5, CFAP90, MS4A6E, DAPK3, TGIF2, DACT1, CD83, ZSWIM6, ZNF79, PTGER4, OSER1, JAML, FAM193A, RSRP1, HMGXB3, IL4R, ANKLE2, BEST3, PHYHD1, TP53RK, BCL2L13, GPN2, BCAR1, KANSL1, WDR26, ZNFX1, RASAL2, GNL1, TASL, KDM5B, OR5H1, PLAGL2, OR5C1, BRD1, TRANK1, ZSCAN22, ZNF256, NECAP2, AKIRIN2, MOBP, ARID5B, EGR2, MB21D2, C3orf38, KLC3, OR52K1, SART3, POU2F1, SPATA2, QTRT2
